Paper: PMC4551696
Source: Rummagene, which extracts columns of genes from supplementary tables. Genes are given as human symbols even where the study used another organism, and not in the table's order.

Column: 13073_2015_Article_195.nxml--Gene
Caption: strand of the coding transcript, so that indels are always called at the most **3**  Example default output of CAVA v.1.0PLOD1PRAMEF2PRDM2CELA2ACELA2BSPATA21CELA3BSERINC2CSF3RDNALI1TIE1CDCP2TTC22USP24C1orf87INADLSGIP1
Genes (17): C1orf87 CDCP2 CELA2A CELA2B CELA3B CSF3R DNALI1 PATJ PLOD1 PRAMEF2 PRDM2 SERINC2 SGIP1 SPATA21 TIE1 TTC22 USP24
